Source: Rummagene, which extracts columns of genes from supplementary tables. Genes are given as human symbols even where the study used another organism, and not in the table's order.

Genes (16): ADCY1, ANXA8, CENPE, CHD9NB, DIPK2B, DSG1, ENTREP1, FGFR4, FOXA1, GMPS, OR52E4, PRR15, RMND5A, STMND1, TMPRSS3, UGT8
Column: 41419_2023_5908_MOESM12_ESM.xlsx-All_gene_lists_GMT_13-Unnamed_81
Caption: 2.0-fold change (fc) and adjusted FDR of p < 0.05 (Fig. S1B and Table **S3**)  Table S3

Genes (14): ANK2, CDH3, CHRAC1, DCDC1, DYNC2H1, FBN3, ID4, ITGB8, MLEC, SACK1D, SEMA3E, SLC4A8, UGT8, WNK4
Column: 41419_2023_5908_MOESM12_ESM.xlsx-All_gene_lists_GMT_13-Unnamed_82
Caption: 2.0-fold change (fc) and adjusted FDR of p < 0.05 (Fig. S1B and Table **S3**)  Table S3

Genes (15): CDH3, CPA4, CTNND2, CUBN, CYP8B1, FAM135B, GALNT13, GOLT1B, KCNE4, LMX1B, LPGAT1, LYNX1, NEK2, POC1B-GALNT4, STARD9
Column: 41419_2023_5908_MOESM12_ESM.xlsx-All_gene_lists_GMT_13-Unnamed_83
Caption: 2.0-fold change (fc) and adjusted FDR of p < 0.05 (Fig. S1B and Table **S3**)  Table S3

Genes (14): APOD, CD38, CPA4, EGLN3, FLT4, IQCN, L3MBTL4, LARGE2, PADI2, PLIN5, PSMB2, RRM2, SERPINA3, TOX3
Column: 41419_2023_5908_MOESM12_ESM.xlsx-All_gene_lists_GMT_13-Unnamed_84
Caption: 2.0-fold change (fc) and adjusted FDR of p < 0.05 (Fig. S1B and Table **S3**)  Table S3

Genes (15): ANKRD18A, CYP27C1, DKK1, DNAH1, EREG, FUT3, GDI2, GLRX2, NDC80, PDZK1IP1, PLIN1, PTGS2, TAGLN, TMEM26, WDR72
Column: 41419_2023_5908_MOESM12_ESM.xlsx-All_gene_lists_GMT_13-Unnamed_85
Caption: 2.0-fold change (fc) and adjusted FDR of p < 0.05 (Fig. S1B and Table **S3**)  Table S3

Genes (15): ADAMTS1, GALNT1, HOXC11, KIF12, KLHDC7A, MKRN3, MMRN1, NOVA1, NUF2, PADI2, PEX13, RGMA, RTEL1, SCEL, SERPINA9
Column: 41419_2023_5908_MOESM12_ESM.xlsx-All_gene_lists_GMT_13-Unnamed_86
Caption: 2.0-fold change (fc) and adjusted FDR of p < 0.05 (Fig. S1B and Table **S3**)  Table S3

Genes (14): ARL5B, BEX1, C11orf96, CBX3, DCDC1, FGG, FIGN, FUT9, NCAPG, NTN4, PDZK1IP1, SCUBE1, SYT12, TPRG1
Column: 41419_2023_5908_MOESM12_ESM.xlsx-All_gene_lists_GMT_13-Unnamed_87
Caption: 2.0-fold change (fc) and adjusted FDR of p < 0.05 (Fig. S1B and Table **S3**)  Table S3

Genes (15): ABCC12, ACKR2, C6orf141, CACNG4, CCDC159, FAM3C, HBB, IL33R, KLHDC7B, MKRN3, PRSS12, RASD2, SLC7A14, UBE2C, VKORC1L1
Column: 41419_2023_5908_MOESM12_ESM.xlsx-All_gene_lists_GMT_13-Unnamed_88
Caption: 2.0-fold change (fc) and adjusted FDR of p < 0.05 (Fig. S1B and Table **S3**)  Table S3

Genes (15): ABCA9, ATP1A2, CCDC191, COL22A1, FGF10, GSDMB, JPH1, KCNE4, KCNQ4, KDELR2, MFSD2A, SEMA3B, SLC1A2, TADA1, VWDE
Column: 41419_2023_5908_MOESM12_ESM.xlsx-All_gene_lists_GMT_13-Unnamed_89
Caption: 2.0-fold change (fc) and adjusted FDR of p < 0.05 (Fig. S1B and Table **S3**)  Table S3

Genes (13): CACNA1H, CYP19A1, DEGS2, FBN3, HR, KLHDC7B, LYPD6, MAOB, MYO1F, NXNL2, RUMY1, SORBS2, TMBIM6
Column: 41419_2023_5908_MOESM12_ESM.xlsx-All_gene_lists_GMT_13-Unnamed_90
Caption: 2.0-fold change (fc) and adjusted FDR of p < 0.05 (Fig. S1B and Table **S3**)  Table S3

Genes (14): CHST6, CNTN1, COL22A1, CYP8B1, ERICH3, H1-5, KIF12, LAMP2, MAGT1, MNX1, STARD3, SUSD3, SYNE1, SYT9
Column: 41419_2023_5908_MOESM12_ESM.xlsx-All_gene_lists_GMT_13-Unnamed_91
Caption: 2.0-fold change (fc) and adjusted FDR of p < 0.05 (Fig. S1B and Table **S3**)  Table S3

Genes (14): ACBD3, APOBEC3B, CXCL14, DNAJC12, FBN3, ITIH4, NDP, PAX9, POU2AF1, RAD54L, SH3GLB2, TFCP2L1, TPRG1, ZNF98
Column: 41419_2023_5908_MOESM12_ESM.xlsx-All_gene_lists_GMT_13-Unnamed_92
Caption: 2.0-fold change (fc) and adjusted FDR of p < 0.05 (Fig. S1B and Table **S3**)  Table S3

Genes (15): ADCY5, CD38, CILP, CLRN1, CYP8B1, DCX, MND1, MTHFR, OR52E5, PEX13, SLC1A2, SLC22A3, SSR1, UNC5C, ZBTB8B
Column: 41419_2023_5908_MOESM12_ESM.xlsx-All_gene_lists_GMT_13-Unnamed_93
Caption: 2.0-fold change (fc) and adjusted FDR of p < 0.05 (Fig. S1B and Table **S3**)  Table S3

Genes (15): CD24, DDIAS, DUSP4, GP2, HEPACAM2, HS6ST3, IL34, MPZL1, MYH14, NEMP1, NISCH, NXNL2, PGBD5, SYBU, ZNF98
Column: 41419_2023_5908_MOESM12_ESM.xlsx-All_gene_lists_GMT_13-Unnamed_94
Caption: 2.0-fold change (fc) and adjusted FDR of p < 0.05 (Fig. S1B and Table **S3**)  Table S3

Genes (16): ABO, CBX3, CD38, CHI3L1, CPLX1, DEPDC1B, DNAJC12, IL20, MYO7B, NEUROD2, PAN2, PIGM, RND1, SOX10, SYT1, TMOD1
Column: 41419_2023_5908_MOESM12_ESM.xlsx-All_gene_lists_GMT_13-Unnamed_95
Caption: 2.0-fold change (fc) and adjusted FDR of p < 0.05 (Fig. S1B and Table **S3**)  Table S3

Genes (15): C9orf152, CHRD, CNN1, CPLX1, FUT3, KLF5, NBPF4, NEUROD2, NPY5R, PGBD5, PTCHD1, SLC71A2, TPM2, TYMS, VKORC1L1
Column: 41419_2023_5908_MOESM12_ESM.xlsx-All_gene_lists_GMT_13-Unnamed_96
Caption: 2.0-fold change (fc) and adjusted FDR of p < 0.05 (Fig. S1B and Table **S3**)  Table S3

Genes (16): CHRD, CLSPN, GPRASP1, INHBB, LAMP3, PTCHD1, RTL1, SCEL, SLC6A4, SOWAHA, SOX10, STMND1, TADA1, TGFA, THSD4, TOR1AIP2
Column: 41419_2023_5908_MOESM12_ESM.xlsx-All_gene_lists_GMT_13-Unnamed_97
Caption: 2.0-fold change (fc) and adjusted FDR of p < 0.05 (Fig. S1B and Table **S3**)  Table S3

Genes (15): ACKR2, CSRNP3, DPT, FAM199X, FUT3, GRIN2A, LAMP3, MIEN1, ORC1, ORMDL3, RIMS4, SCRN2, TNNT1, TSN, WNK4
Column: 41419_2023_5908_MOESM12_ESM.xlsx-All_gene_lists_GMT_13-Unnamed_98
Caption: 2.0-fold change (fc) and adjusted FDR of p < 0.05 (Fig. S1B and Table **S3**)  Table S3

Genes (15): ACKR1, ARHGEF38, BMAL2, CBX7, CCDC74B, GMCL1, IGSF1, KLHL13, MAGT1, MIEN1, MKX, SCEL, SLC15A1, STMND1, VWDE
Column: 41419_2023_5908_MOESM12_ESM.xlsx-All_gene_lists_GMT_13-Unnamed_99
Caption: 2.0-fold change (fc) and adjusted FDR of p < 0.05 (Fig. S1B and Table **S3**)  Table S3

Genes (16): ACBD7, ACKR2, ADCY1, ATP6AP2, CARD11, CIRBP, FERMT1, IDO1, MAOA, PROB1, RPIA, RUMY2, SLC15A1, SLC24A2, TRIM58, ZBTB16
Column: 41419_2023_5908_MOESM12_ESM.xlsx-All_gene_lists_GMT_13-Unnamed_100
Caption: 2.0-fold change (fc) and adjusted FDR of p < 0.05 (Fig. S1B and Table **S3**)  Table S3

Genes (13): AQP7, B3GNT3, CCNA2, FAT2, HSD17B12, IGFN1, MAP3K12, NRK, POU2AF1, ROPN1B, VWDE, VXN, WNK4
Column: 41419_2023_5908_MOESM12_ESM.xlsx-All_gene_lists_GMT_13-Unnamed_101
Caption: 2.0-fold change (fc) and adjusted FDR of p < 0.05 (Fig. S1B and Table **S3**)  Table S3

Genes (14): CD24, CFI, CTNND2, DPH1, F7, FERMT1, FYB2, NR2F1, PLEKHB1, PLIN5, PNMT, RAD54B, SELE, SSR1
Column: 41419_2023_5908_MOESM12_ESM.xlsx-All_gene_lists_GMT_13-Unnamed_102
Caption: 2.0-fold change (fc) and adjusted FDR of p < 0.05 (Fig. S1B and Table **S3**)  Table S3

Genes (13): CDH23, CDK1, CHI3L1, DSC2, GSDMC, IQCJ, PER2, PWWP3B, SYNM, TOX3, TPSAB1, UGT2B15, ZNF208
Column: 41419_2023_5908_MOESM12_ESM.xlsx-All_gene_lists_GMT_13-Unnamed_103
Caption: 2.0-fold change (fc) and adjusted FDR of p < 0.05 (Fig. S1B and Table **S3**)  Table S3

Genes (14): AKR1C3, CCDC170, CXCL8, HDC, KCNG1, KLHDC7A, MAPKBP1, NR4A1, PLIN5, POU2AF1, PTCHD1, REEP6, SLC71A2, TPX2
Column: 41419_2023_5908_MOESM12_ESM.xlsx-All_gene_lists_GMT_13-Unnamed_104
Caption: 2.0-fold change (fc) and adjusted FDR of p < 0.05 (Fig. S1B and Table **S3**)  Table S3

Genes (14): CAPN6, CD24, CFAP91, DCDC1, DNAH2, KIF2C, LAMP3, LCN2, PPP1R12C, RAB10, REEP1, TINAGL1, TMEM150C, TMEM26
Column: 41419_2023_5908_MOESM12_ESM.xlsx-All_gene_lists_GMT_13-Unnamed_105
Caption: 2.0-fold change (fc) and adjusted FDR of p < 0.05 (Fig. S1B and Table **S3**)  Table S3

Genes (14): CACNG4, CDKN2A, CHI3L1, DNAJC22, H2BC6, PLIN1, RRAGC, SERPINA9, STAT4, STK10, TFCP2L1, VGLL1, XDH, ZNF99
Column: 41419_2023_5908_MOESM12_ESM.xlsx-All_gene_lists_GMT_13-Unnamed_106
Caption: 2.0-fold change (fc) and adjusted FDR of p < 0.05 (Fig. S1B and Table **S3**)  Table S3

Genes (15): ADAMDEC1, APOBEC3D, BEX1, CHST1, CX3CR1, HNF4G, HORMAD1, KCNE4, MAD2L1, PMAIP1, PTCHD1, RALGDS, TMEM26, TSLIG3A, VGLL1
Column: 41419_2023_5908_MOESM12_ESM.xlsx-All_gene_lists_GMT_13-Unnamed_107
Caption: 2.0-fold change (fc) and adjusted FDR of p < 0.05 (Fig. S1B and Table **S3**)  Table S3

Genes (15): C2orf72, C6orf141, CACNA1H, CALCOCO1, CDCA2, COL9A2, IGF2BP3, IL33R, KCNH1, KIF18B, LAMP3, PTGER3, SERPINA9, SLC15A1, TOR1AIP2
Column: 41419_2023_5908_MOESM12_ESM.xlsx-All_gene_lists_GMT_13-Unnamed_108
Caption: 2.0-fold change (fc) and adjusted FDR of p < 0.05 (Fig. S1B and Table **S3**)  Table S3

Genes (14): ABCB1, APBB3, CABP4, CKS2, CORO6, IDO1, KIF14, POTEE, RERG, RGPD2, SLC30A6, SYT17, TFCP2L1, ZNF385B
Column: 41419_2023_5908_MOESM12_ESM.xlsx-All_gene_lists_GMT_13-Unnamed_109
Caption: 2.0-fold change (fc) and adjusted FDR of p < 0.05 (Fig. S1B and Table **S3**)  Table S3

Genes (14): B3GNT3, BCL11A, BEX1, EGR1, HJURP, HORMAD1, ITGA7, KIF12, PKIB, PLEKHG7, SEMA3B, TINCR, TMEM158, USP20
Column: 41419_2023_5908_MOESM12_ESM.xlsx-All_gene_lists_GMT_13-Unnamed_110
Caption: 2.0-fold change (fc) and adjusted FDR of p < 0.05 (Fig. S1B and Table **S3**)  Table S3

Genes (14): ADORA1, C6orf141, CCL28, E2F8, GBP5, GIPC2, GSDMC, LYPD6, MYO16, SAMD11, SLC15A1, TDRD9, TPRG1, ZHX3
Column: 41419_2023_5908_MOESM12_ESM.xlsx-All_gene_lists_GMT_13-Unnamed_111
Caption: 2.0-fold change (fc) and adjusted FDR of p < 0.05 (Fig. S1B and Table **S3**)  Table S3

Genes (13): CADM2, CTSV, CXCL8, FCRL3, IDO1, IGSF10, IQGAP3, RGPD2, SEMA3B, SLC1A2, SYT9, TMEM63C, TRPM6
Column: 41419_2023_5908_MOESM12_ESM.xlsx-All_gene_lists_GMT_13-Unnamed_112
Caption: 2.0-fold change (fc) and adjusted FDR of p < 0.05 (Fig. S1B and Table **S3**)  Table S3

Genes (13): ABCA8, C1orf226, LCN2, LYPD6, NXNL2, PLCG2, PTPRZ1, RNF183, SAPCD2, SMIM31, STOX2, TINCR, ZIC2
Column: 41419_2023_5908_MOESM12_ESM.xlsx-All_gene_lists_GMT_13-Unnamed_113
Caption: 2.0-fold change (fc) and adjusted FDR of p < 0.05 (Fig. S1B and Table **S3**)  Table S3

Genes (13): APOC1, B3GNT3, C14orf132, FAM171A1, GBP5, GRM4, HMGCLL1, LAD1, PTN, RELN, SH3TC2, SOSTDC1, SYT9
Column: 41419_2023_5908_MOESM12_ESM.xlsx-All_gene_lists_GMT_13-Unnamed_114
Caption: 2.0-fold change (fc) and adjusted FDR of p < 0.05 (Fig. S1B and Table **S3**)  Table S3

Genes (13): ARHGEF4, ARNT2, CLDN8, CLRN1, ELAPOR1, ERICH3, MFAP4, NBPF6, POLQ, RASAL3, RIC3, TFCP2L1, VGLL1
Column: 41419_2023_5908_MOESM12_ESM.xlsx-All_gene_lists_GMT_13-Unnamed_115
Caption: 2.0-fold change (fc) and adjusted FDR of p < 0.05 (Fig. S1B and Table **S3**)  Table S3

Genes (11): ADCYAP1R1, ANKRD29, DNAJC12, GSDMC, ITIH6, LRAT, NTRK3, PLEKHG4B, SGO1, SYBU, TMEM45B
Column: 41419_2023_5908_MOESM12_ESM.xlsx-All_gene_lists_GMT_13-Unnamed_116
Caption: 2.0-fold change (fc) and adjusted FDR of p < 0.05 (Fig. S1B and Table **S3**)  Table S3

Genes (10): CA8, CLRN1, CXCL8, IFI44L, KLK7, LAD1, PAK3, PPP1R3C, PTCH2, SLC39A6
Column: 41419_2023_5908_MOESM12_ESM.xlsx-All_gene_lists_GMT_13-Unnamed_117
Caption: 2.0-fold change (fc) and adjusted FDR of p < 0.05 (Fig. S1B and Table **S3**)  Table S3

Genes (13): ADAMDEC1, CKAP2L, CNTNAP3B, CXADR, GP2, IL20, KCNN4, LCN2, NLRP3, NOS1AP, SYBU, UNC5A, ZIC4
Column: 41419_2023_5908_MOESM12_ESM.xlsx-All_gene_lists_GMT_13-Unnamed_118
Caption: 2.0-fold change (fc) and adjusted FDR of p < 0.05 (Fig. S1B and Table **S3**)  Table S3

Genes (13): AR, ARHGEF4, CPLX1, CXCL2, FOS, GATA3, H4C14, KCNJ6, SCN4B, SLC1A6, TPO, XDH, ZNF367
Column: 41419_2023_5908_MOESM12_ESM.xlsx-All_gene_lists_GMT_13-Unnamed_119
Caption: 2.0-fold change (fc) and adjusted FDR of p < 0.05 (Fig. S1B and Table **S3**)  Table S3

Genes (12): ADAMTS16, BCL11A, CHRD, CSMD3, FOXQ1, IL20, KIF4A, KNDC1, PSTPIP1, SOSTDC1, THSD4, ZNF552
Column: 41419_2023_5908_MOESM12_ESM.xlsx-All_gene_lists_GMT_13-Unnamed_120
Caption: 2.0-fold change (fc) and adjusted FDR of p < 0.05 (Fig. S1B and Table **S3**)  Table S3

Genes (11): CDSN, DCHS2, DIAPH3, IGF2BP3, MYBL1, PLEKHH2, PPARGC1A, SERHL2, SLC6A11, STMND1, VGLL1
Column: 41419_2023_5908_MOESM12_ESM.xlsx-All_gene_lists_GMT_13-Unnamed_121
Caption: 2.0-fold change (fc) and adjusted FDR of p < 0.05 (Fig. S1B and Table **S3**)  Table S3

Genes (11): CACHD1, HMGB3, INPP5J, KYNU, LRAT, PIEZO2, STAC, THSD4, TINCR, TRABD2B, TRIM58
Column: 41419_2023_5908_MOESM12_ESM.xlsx-All_gene_lists_GMT_13-Unnamed_122
Caption: 2.0-fold change (fc) and adjusted FDR of p < 0.05 (Fig. S1B and Table **S3**)  Table S3

Genes (11): AURKA, CNTNAP3, FGFR2, GBP5, H4C15, IRF4, KLK7, MELK, PDLIM4, TCAP, WNK4
Column: 41419_2023_5908_MOESM12_ESM.xlsx-All_gene_lists_GMT_13-Unnamed_123
Caption: 2.0-fold change (fc) and adjusted FDR of p < 0.05 (Fig. S1B and Table **S3**)  Table S3

Genes (12): ABCC3, BRINP3, CCND1, CELF4, CYP4F22, EPCAM, MKX, PRELP, PTGFR, RP1, SLC6A11, UTS2
Column: 41419_2023_5908_MOESM12_ESM.xlsx-All_gene_lists_GMT_13-Unnamed_124
Caption: 2.0-fold change (fc) and adjusted FDR of p < 0.05 (Fig. S1B and Table **S3**)  Table S3

Genes (13): EDN2, F7, GREB1L, IGSF1, KYNU, MED1, OR1C1, PDE9A, SLC1A6, TMEM200C, TPH1, TRIP13, ZIC2
Column: 41419_2023_5908_MOESM12_ESM.xlsx-All_gene_lists_GMT_13-Unnamed_125
Caption: 2.0-fold change (fc) and adjusted FDR of p < 0.05 (Fig. S1B and Table **S3**)  Table S3

Genes (12): ABCA10, AJAP1, BCL11A, FCGBP, IRF4, MYB, NFKBIZ, PLEKHG4B, SELL, STMN1, THRSP, ZBTB16
Column: 41419_2023_5908_MOESM12_ESM.xlsx-All_gene_lists_GMT_13-Unnamed_126
Caption: 2.0-fold change (fc) and adjusted FDR of p < 0.05 (Fig. S1B and Table **S3**)  Table S3

Genes (13): ADCYAP1, ARHGAP20, ASS1, CENPU, FMO2, IGF2BP3, IGFN1, IL20RA, LYPD5, MAOA, SLC27A2, SOX6, SP6
Column: 41419_2023_5908_MOESM12_ESM.xlsx-All_gene_lists_GMT_13-Unnamed_127
Caption: 2.0-fold change (fc) and adjusted FDR of p < 0.05 (Fig. S1B and Table **S3**)  Table S3

Genes (13): ARHGEF38, BRINP3, CXCL17, ESCO2, FNDC4, FYB2, LAD1, MAP3K21, NRCAM, PWWP3B, RP1, RPL19, TINCR
Column: 41419_2023_5908_MOESM12_ESM.xlsx-All_gene_lists_GMT_13-Unnamed_128
Caption: 2.0-fold change (fc) and adjusted FDR of p < 0.05 (Fig. S1B and Table **S3**)  Table S3

Genes (13): AKR1B15, BTLA, DOK7, EDN2, GBP5, GRIN1, MAOA, OTX1, PLIN5, RTKN2, SCN3B, SEMA6D, UGT2B15
Column: 41419_2023_5908_MOESM12_ESM.xlsx-All_gene_lists_GMT_13-Unnamed_129
Caption: 2.0-fold change (fc) and adjusted FDR of p < 0.05 (Fig. S1B and Table **S3**)  Table S3

Genes (12): ASS1, ATF3, BUB1, DSCC1, ENPP3, FYB2, IQCJ, PWP2, SYTL2, TBX3, YPEL4, ZIC4
Column: 41419_2023_5908_MOESM12_ESM.xlsx-All_gene_lists_GMT_13-Unnamed_130
Caption: 2.0-fold change (fc) and adjusted FDR of p < 0.05 (Fig. S1B and Table **S3**)  Table S3

Genes (12): ARHGEF4, BMP2, CCDC170, COL14A1, LMX1B, LYNX1, NIPAL1, NR4A1, PGAP3, PLEKHG4B, SCARA5, STAT1
Column: 41419_2023_5908_MOESM12_ESM.xlsx-All_gene_lists_GMT_13-Unnamed_131
Caption: 2.0-fold change (fc) and adjusted FDR of p < 0.05 (Fig. S1B and Table **S3**)  Table S3

Genes (12): CAPN13, CHST3, CXCL17, GATA2, KCNK5, KIF20A, PAX5, SAMD5, SOX6, SPAG17, SPX, TMEM26
Column: 41419_2023_5908_MOESM12_ESM.xlsx-All_gene_lists_GMT_13-Unnamed_132
Caption: 2.0-fold change (fc) and adjusted FDR of p < 0.05 (Fig. S1B and Table **S3**)  Table S3

Genes (13): ABCA13, AKR1B15, CDKN3, CHODL, EGR3, HPN, LAD1, LAMA1, MUC1, PGGHG, PSMD3, SERPINA9, TTC22
Column: 41419_2023_5908_MOESM12_ESM.xlsx-All_gene_lists_GMT_13-Unnamed_133
Caption: 2.0-fold change (fc) and adjusted FDR of p < 0.05 (Fig. S1B and Table **S3**)  Table S3

Genes (12): BEX1, ENPP3, KCNK15, KIF18A, LAMC2, NCMAP, NR2F1, RASGRF1, SLC1A1, SPDEF, XBP1, ZIC4
Column: 41419_2023_5908_MOESM12_ESM.xlsx-All_gene_lists_GMT_13-Unnamed_134
Caption: 2.0-fold change (fc) and adjusted FDR of p < 0.05 (Fig. S1B and Table **S3**)  Table S3

Genes (11): ARHGEF25, ARHGEF4, CCDC170, DEGS2, HCAR1, LIN7A, NDC80, PLA2G2A, SMOC2, UBE2T, ZNF385B
Column: 41419_2023_5908_MOESM12_ESM.xlsx-All_gene_lists_GMT_13-Unnamed_135
Caption: 2.0-fold change (fc) and adjusted FDR of p < 0.05 (Fig. S1B and Table **S3**)  Table S3

Genes (12): CFAP46, CLCN4, EGR3, FADS2, H2AC17, MS4A2, PALM, PAX5, PGAP3, SDR42E1, SEMA3B, SPATA6L
Column: 41419_2023_5908_MOESM12_ESM.xlsx-All_gene_lists_GMT_13-Unnamed_136
Caption: 2.0-fold change (fc) and adjusted FDR of p < 0.05 (Fig. S1B and Table **S3**)  Table S3

Genes (13): ABCA13, CYP39A1, FST, GABBR2, GPRC5C, KRT7, LIN7A, LYPD6, NR2E3, RAB6C, SIRPB1, SKA2, SPX
Column: 41419_2023_5908_MOESM12_ESM.xlsx-All_gene_lists_GMT_13-Unnamed_137
Caption: 2.0-fold change (fc) and adjusted FDR of p < 0.05 (Fig. S1B and Table **S3**)  Table S3

Genes (12): CAVIN2, CFAP91, CHODL, FCRL2, KANK4, KIF23, KLK6, MS4A2, PRTFDC1, SUSD2, SYT9, TRPM3
Column: 41419_2023_5908_MOESM12_ESM.xlsx-All_gene_lists_GMT_13-Unnamed_138
Caption: 2.0-fold change (fc) and adjusted FDR of p < 0.05 (Fig. S1B and Table **S3**)  Table S3

Genes (11): ABAT, ABCA8, DOCK2, IFI44L, IQCJ-SCHIP1, LAMC2, MX1, PROX1, RAB6C, RASGRF1, RPL23
Column: 41419_2023_5908_MOESM12_ESM.xlsx-All_gene_lists_GMT_13-Unnamed_139
Caption: 2.0-fold change (fc) and adjusted FDR of p < 0.05 (Fig. S1B and Table **S3**)  Table S3

Genes (12): ANXA1, CDK12, CFAP91, CRYAB, GREP1, MTFR2, NPNT, NTRK2, PTN, SCNN1G, SDR42E1, SLC39A4
Column: 41419_2023_5908_MOESM12_ESM.xlsx-All_gene_lists_GMT_13-Unnamed_140
Caption: 2.0-fold change (fc) and adjusted FDR of p < 0.05 (Fig. S1B and Table **S3**)  Table S3

Genes (11): CLRN1, CNN1, CXADR, DRC11, GABBR2, H2AC16, HACD1, IRAK3, MED24, PTGER3, SEPTIN3
Column: 41419_2023_5908_MOESM12_ESM.xlsx-All_gene_lists_GMT_13-Unnamed_141
Caption: 2.0-fold change (fc) and adjusted FDR of p < 0.05 (Fig. S1B and Table **S3**)  Table S3

Genes (12): BUB1B, CBLC, CBX2, CSRNP1, ENPP1, JPH2, KIT, KLK6, SLC40A1, SYBU, THBS4, WDR17
Column: 41419_2023_5908_MOESM12_ESM.xlsx-All_gene_lists_GMT_13-Unnamed_142
Caption: 2.0-fold change (fc) and adjusted FDR of p < 0.05 (Fig. S1B and Table **S3**)  Table S3

Genes (13): ADAMTS3, CCL19, CD3E, CHEK1, FADS2, FOS, H4C14, LASP1NB, PM20D2, PTGER3, RERG, RGMA, ZNF703
Column: 41419_2023_5908_MOESM12_ESM.xlsx-All_gene_lists_GMT_13-Unnamed_143
Caption: 2.0-fold change (fc) and adjusted FDR of p < 0.05 (Fig. S1B and Table **S3**)  Table S3

Genes (12): ADAM33, BCAS1, C5orf46, CRYAB, DEPDC1B, KNL1, KRT7, PPP1R3C, ROBO3, SLC6A11, TPSG1, TRMT9B
Column: 41419_2023_5908_MOESM12_ESM.xlsx-All_gene_lists_GMT_13-Unnamed_144
Caption: 2.0-fold change (fc) and adjusted FDR of p < 0.05 (Fig. S1B and Table **S3**)  Table S3

Genes (13): CACNA1D, CXADR, DOC2B, EGLN3, ELN, FCRL2, GCOM1, IL20, ISG15, KMO, NUSAP1, SPATA46, ZNF462
Column: 41419_2023_5908_MOESM12_ESM.xlsx-All_gene_lists_GMT_13-Unnamed_145
Caption: 2.0-fold change (fc) and adjusted FDR of p < 0.05 (Fig. S1B and Table **S3**)  Table S3

Genes (12): ADIRF, BMP4, FRRS1L, GBP4, GREP1, MCF2L2, PCLAF, PHGDH, PROB1, RERG, STEAP4, TYMS
Column: 41419_2023_5908_MOESM12_ESM.xlsx-All_gene_lists_GMT_13-Unnamed_146
Caption: 2.0-fold change (fc) and adjusted FDR of p < 0.05 (Fig. S1B and Table **S3**)  Table S3

Genes (13): AR, BRINP3, C1orf116, CACNA1D, CBX2, FBXL20, H4C9, LAX1, MAPK8IP2, MLPH, RNF212, SCML2, TMC8
Column: 41419_2023_5908_MOESM12_ESM.xlsx-All_gene_lists_GMT_13-Unnamed_147
Caption: 2.0-fold change (fc) and adjusted FDR of p < 0.05 (Fig. S1B and Table **S3**)  Table S3

Genes (12): C5orf46, CNKSR2, ESPL1, EVC2, IGF2BP2, MEOX2, OSR1, PARD6B, RARRES1, RGL3, SLC12A1, ST6GALNAC5
Column: 41419_2023_5908_MOESM12_ESM.xlsx-All_gene_lists_GMT_13-Unnamed_148
Caption: 2.0-fold change (fc) and adjusted FDR of p < 0.05 (Fig. S1B and Table **S3**)  Table S3

Genes (13): AQP1, AZGP1, C5AR2, CFAP70, DEPDC1, EGLN3, L3MBTL4, OAS3, RGL3, SELL, SLC6A11, SPATA18, THSD4
Column: 41419_2023_5908_MOESM12_ESM.xlsx-All_gene_lists_GMT_13-Unnamed_149
Caption: 2.0-fold change (fc) and adjusted FDR of p < 0.05 (Fig. S1B and Table **S3**)  Table S3

Genes (10): ARHGAP9, ASS1, AUNIP, CD79A, COX6C, HSPB6, IRF4, MOCOS, PHGDH, PKIB
Column: 41419_2023_5908_MOESM12_ESM.xlsx-All_gene_lists_GMT_13-Unnamed_150
Caption: 2.0-fold change (fc) and adjusted FDR of p < 0.05 (Fig. S1B and Table **S3**)  Table S3

Genes (12): CACNB1, CADM2, COL27A1, DTL, FMO2, HOXC11, LMOD1, NEURL1, RARRES1, SCN7A, SLC24A4, TUBB3
Column: 41419_2023_5908_MOESM12_ESM.xlsx-All_gene_lists_GMT_13-Unnamed_151
Caption: 2.0-fold change (fc) and adjusted FDR of p < 0.05 (Fig. S1B and Table **S3**)  Table S3

Genes (13): BAIAP3, BRINP3, C1orf226, CDC25A, CYP4F22, ELOVL7, GSDMB, KCND3, PBOV1, PLIN1, PNPLA3, RHOJ, TMOD1
Column: 41419_2023_5908_MOESM12_ESM.xlsx-All_gene_lists_GMT_13-Unnamed_152
Caption: 2.0-fold change (fc) and adjusted FDR of p < 0.05 (Fig. S1B and Table **S3**)  Table S3

Genes (12): ABCB5, B3GNT7, CA9, CADM2, CD79A, GYG2, HMOX1, IGF2BP2, LRRIQ1, SKA3, TBC1D9, TPH1
Column: 41419_2023_5908_MOESM12_ESM.xlsx-All_gene_lists_GMT_13-Unnamed_153
Caption: 2.0-fold change (fc) and adjusted FDR of p < 0.05 (Fig. S1B and Table **S3**)  Table S3

Genes (13): ABCA10, AKR1B15, ANXA3, B3GNT5, CDCA5, CELSR2, DNAH5, DUSP1, EDN2, MELTF, PDE1C, RASSF10, SELENOP
Column: 41419_2023_5908_MOESM12_ESM.xlsx-All_gene_lists_GMT_13-Unnamed_154
Caption: 2.0-fold change (fc) and adjusted FDR of p < 0.05 (Fig. S1B and Table **S3**)  Table S3

Genes (13): CCNB1, CITED4, DNAAF1, IGF2, IL20RA, ITIH6, RDH10, REPS2, SIDT1, STARD3, SYT12, WDFY4, WNK3
Column: 41419_2023_5908_MOESM12_ESM.xlsx-All_gene_lists_GMT_13-Unnamed_155
Caption: 2.0-fold change (fc) and adjusted FDR of p < 0.05 (Fig. S1B and Table **S3**)  Table S3

Genes (13): CAMK2B, CCDC85A, CCNE1, COL4A6, ID4, KCNMA1, LTBP4, MYBL1, PRC1, RP1, SH3RF2, SLAMF7, TMPRSS2
Column: 41419_2023_5908_MOESM12_ESM.xlsx-All_gene_lists_GMT_13-Unnamed_156
Caption: 2.0-fold change (fc) and adjusted FDR of p < 0.05 (Fig. S1B and Table **S3**)  Table S3

Genes (13): ALCAM, ASS1, C1orf226, CLGN, DNAJC6, GSDMB, KCNA1, NME5, PLA2G2D, RAD51AP1, THRSP, TSHZ2, XK
Column: 41419_2023_5908_MOESM12_ESM.xlsx-All_gene_lists_GMT_13-Unnamed_157
Caption: 2.0-fold change (fc) and adjusted FDR of p < 0.05 (Fig. S1B and Table **S3**)  Table S3

Genes (13): CA9, CCL21, HMGCLL1, KHDRBS3, LYNX1, MAOA, PAX9, SEMA3C, SLC39A6, SPC24, SPX, TNFAIP2, ZNF552
Column: 41419_2023_5908_MOESM12_ESM.xlsx-All_gene_lists_GMT_13-Unnamed_158
Caption: 2.0-fold change (fc) and adjusted FDR of p < 0.05 (Fig. S1B and Table **S3**)  Table S3

Genes (13): ANXA3, CD3G, CHODL, CIART, CORO2B, CPA3, CRAT, NGFR, OIP5, SHROOM1, SPAG6, SSTR2, TUBB3
Column: 41419_2023_5908_MOESM12_ESM.xlsx-All_gene_lists_GMT_13-Unnamed_159
Caption: 2.0-fold change (fc) and adjusted FDR of p < 0.05 (Fig. S1B and Table **S3**)  Table S3

Genes (13): FYB2, GALNT15, GALNT16, H2BC13, IL34, MISP, NOS1AP, NR3C2, PCDHGB1, PLA2G4F, PRSS12, RASGRF1, STARD3
Column: 41419_2023_5908_MOESM12_ESM.xlsx-All_gene_lists_GMT_13-Unnamed_160
Caption: 2.0-fold change (fc) and adjusted FDR of p < 0.05 (Fig. S1B and Table **S3**)  Table S3

Genes (13): ACADSB, CCDC80, CDK18, COL14A1, ENTREP1, EPHB1, FASN, KLK10, MSX2, NCAPH, NPR3, RASAL1, SLAMF7
Column: 41419_2023_5908_MOESM12_ESM.xlsx-All_gene_lists_GMT_13-Unnamed_161
Caption: 2.0-fold change (fc) and adjusted FDR of p < 0.05 (Fig. S1B and Table **S3**)  Table S3

Genes (12): AQP9, GATA3, JPH2, KCNC4, NBPF6, PLA2G2D, PMAIP1, PTTG1, SCNN1A, SPAG17, TMCC2, TNN
Column: 41419_2023_5908_MOESM12_ESM.xlsx-All_gene_lists_GMT_13-Unnamed_162
Caption: 2.0-fold change (fc) and adjusted FDR of p < 0.05 (Fig. S1B and Table **S3**)  Table S3

Genes (13): AKR1B15, E2F1, FBP1, KIAA1755, MAP2, PGGHG, PIEZO2, RGPD1, RIPPLY3, SLC25A48, STK32B, TOP2A, ZNF492
Column: 41419_2023_5908_MOESM12_ESM.xlsx-All_gene_lists_GMT_13-Unnamed_163
Caption: 2.0-fold change (fc) and adjusted FDR of p < 0.05 (Fig. S1B and Table **S3**)  Table S3

Genes (12): ADGRL3, ARFGEF3, CCND1, CCNE2, CXCL2, DNALI1, FOXC1, INHBB, MDFI, PHF21B, RASIP1, UBASH3B
Column: 41419_2023_5908_MOESM12_ESM.xlsx-All_gene_lists_GMT_13-Unnamed_164
Caption: 2.0-fold change (fc) and adjusted FDR of p < 0.05 (Fig. S1B and Table **S3**)  Table S3

Genes (13): BCL2, CDCA7, DNAH5, ECT2, GALNT14, GREB1L, IRX1, KRT7, LUZP2, MYC, NPR1, RDH10, SLC7A8
Column: 41419_2023_5908_MOESM12_ESM.xlsx-All_gene_lists_GMT_13-Unnamed_165
Caption: 2.0-fold change (fc) and adjusted FDR of p < 0.05 (Fig. S1B and Table **S3**)  Table S3

Genes (11): ARAP3, CTLA4, IFIT1, LMNB1, PCDHB2, PPARGC1A, PTGS2, SLC1A1, TESMIN, TINAGL1, WIPF3
Column: 41419_2023_5908_MOESM12_ESM.xlsx-All_gene_lists_GMT_13-Unnamed_166
Caption: 2.0-fold change (fc) and adjusted FDR of p < 0.05 (Fig. S1B and Table **S3**)  Table S3

Genes (13): ASRGL1, CCDC170, FREM1, HGD, IRS1, JPT1, LIMS2, MMRN1, MX1, NES, PCDHGB1, PLA2G2A, TIPE3
Column: 41419_2023_5908_MOESM12_ESM.xlsx-All_gene_lists_GMT_13-Unnamed_167
Caption: 2.0-fold change (fc) and adjusted FDR of p < 0.05 (Fig. S1B and Table **S3**)  Table S3

Genes (13): AKR1C3, CAPN13, HID1, IFI6, IGDCC3, MYB, ORMDL3, PIK3CD, RASAL1, SLC39A6, SNX10, SORCS2, XK
Column: 41419_2023_5908_MOESM12_ESM.xlsx-All_gene_lists_GMT_13-Unnamed_168
Caption: 2.0-fold change (fc) and adjusted FDR of p < 0.05 (Fig. S1B and Table **S3**)  Table S3

Genes (13): CPA3, DENND2A, EFHD1, EGR3, FZD7, GNLY, HSPA2, INHBB, KPNA2, LOC102724560, NAV3, SLC27A2, SPX
Column: 41419_2023_5908_MOESM12_ESM.xlsx-All_gene_lists_GMT_13-Unnamed_169
Caption: 2.0-fold change (fc) and adjusted FDR of p < 0.05 (Fig. S1B and Table **S3**)  Table S3

Genes (12): ASRGL1, B4GALT6, CCNP, CDC25C, CHODL, CLDN11, MYO1G, NOS1AP, NRCAM, RNF182, SLAMF6, SPDEF
Column: 41419_2023_5908_MOESM12_ESM.xlsx-All_gene_lists_GMT_13-Unnamed_170
Caption: 2.0-fold change (fc) and adjusted FDR of p < 0.05 (Fig. S1B and Table **S3**)  Table S3

Genes (13): ARHGEF38, CHL1, E2F7, GALNT6, HPX, IGF1R, LANCL3, LIN7A, LYZ, NRXN2, PRSS12, RASGRF1, SEPTIN3
Column: 41419_2023_5908_MOESM12_ESM.xlsx-All_gene_lists_GMT_13-Unnamed_171
Caption: 2.0-fold change (fc) and adjusted FDR of p < 0.05 (Fig. S1B and Table **S3**)  Table S3

Genes (13): ABCA9, CBX2, CCDC102A, CELSR1, CNN1, GINS1, GNLY, ICOS, IL17RD, LAMA2, MS4A2, PRR15, SPATA24
Column: 41419_2023_5908_MOESM12_ESM.xlsx-All_gene_lists_GMT_13-Unnamed_172
Caption: 2.0-fold change (fc) and adjusted FDR of p < 0.05 (Fig. S1B and Table **S3**)  Table S3

Genes (13): C5orf46, CAPN9, CD109, CD2, CDC45, CNTN4, EVL, GAS6, KLK10, RAB6C, SLAMF6, SLC4A8, TUBA3D
Column: 41419_2023_5908_MOESM12_ESM.xlsx-All_gene_lists_GMT_13-Unnamed_173
Caption: 2.0-fold change (fc) and adjusted FDR of p < 0.05 (Fig. S1B and Table **S3**)  Table S3

Genes (12): ABCA6, CCDC88B, CFAP91, CPAMD8, DOK7, FA2H, GATA3, JPH2, KLRG2, NEIL3, PCSK6, RHBDL2
Column: 41419_2023_5908_MOESM12_ESM.xlsx-All_gene_lists_GMT_13-Unnamed_174
Caption: 2.0-fold change (fc) and adjusted FDR of p < 0.05 (Fig. S1B and Table **S3**)  Table S3

Paper: PMC10338679 (part 2 of 9)
